Paper: PMC7343173
Gene lists read by software from the paper's tables and supplementary files (Rummagene). Names were converted to human gene symbols, whatever the organism studied; row order is not kept.

Column: pone.0230400.s007.xlsx-Signifficant_Reg_Proteins-Unnamed_1
Caption: a false discovery rate of 10% and a protein sequence coverage greater than 5% (**S2 Dataset**)  Proteins significantly regulated in the cerebellum in schizophrenia, classified according to their biological function (FDR<0.1, coverage >5%).(XLSX)  Click here for additional data file
Genes (96): ABI1, ACOT7, ACYP1, ADD3, AK3, AP2B1, APOO, ARMC1, ATP6V0A1, ATP6V0D1, BAIAP2, BCL2L13, C11orf58, CADM1, CALM2, CAPRIN1, CCT6A, CCT7, CDC42, CDC50A, CHL1, CHMP1B, COX7C, CST3, CSTB, CYB5B, CYB5R3, CYRIA, DMTN, DYNC1LI1, EIF1AY, EIF4H, ENO3, ENOPH1, EZR, FABP5, FUBP3, GABRA5, GLS, GNB1, H3-3A, HAPLN2, HNMT, HPCAL1, HSD17B4, KAZN, LCP1, LIN7B, LRFN5, MAG, MOB1B, NAPA, NDUFA12, NDUFB4, NNT, PCBD1, PCSK1N, PDXK, PGAM5, PHB2, PLCD1, PLPBP, PLPP3, PNP, PPP1R2B, PPP3R1, PRKAR1A, PRKCE, PTBP1, PVALB, PYM1, RAB21, RAB2B, RAB5A, RAN, RIMS1, S100A16, SCAMP3, SCG2, SNX12, SORBS1, SRPRB, SV2B, TAF10, TAGLN2, TF, TIMCC, TMED4, TP53I11, TSTD1, UBE2I, UBQLN4, UQCRHL, VDAC2, VIM, WBP11

Column: pone.0230400.s006.xlsx-ProteinFiltrated-Unnamed_1
Caption: We quantified 1412 proteins with a Protein Prophet probability score of more than 90% (**S1 Dataset**)  List of reliably quantified proteins in the cerebellum in schizophrenia.(Probability >90%).(XLSX)  Click here for additional data file
Genes (1354): AAK1, AARS1, ABAT, ABI1, ABI2, ABLIM1, ABLIM2, ACAT1, ACAT2, ACBD5, ACBD7, ACIN1, ACO2, ACOT7, ACOX1, ACTB, ACTBL2, ACTC1, ACTR3, ACYP1, ACYP2, ADAM22, ADAM23, ADD1, ADD2, ADD3, ADO, ADRM1, AGFG1, AHCY, AHCYL1, AHCYL2, AHNAK, AHSA1, AHSG, AIF1L, AIFM1, AK1, AK2, AK3, AKAP12, AKR1A1, AKR1B1, AKR7A2, ALCAM, ALDH1A1, ALDH1L1, ALDH1L2, ALDH2, ALDH4A1, ALDH5A1, ALDH6A1, ALDH7A1, ALDH9A1, ALDOA, ALDOB, ALDOC, ALYREF, AMER2, AMPD2, AMPH, ANK2, ANK3, ANP32A, ANP32B, ANXA1, ANXA11, ANXA5, ANXA6, ANXA7, AP1S2, AP2A2, AP2B1, AP3D1, APBA1, APC, APEH, APEX1, API5, APLP1, APMAP, APOA1, APOA4, APOC1, APOC3, APOE, APOO, APP, AQP4, ARF3, ARHGDIA, ARHGEF33, ARL3, ARL6IP5, ARMC1, ARPC2, ARPC3, ARPC4-TTLL3, ARPC5, ARPC5L, ARPIN-AP3S2, ARPP19, ARRB1, ARVCF, ASPH, ASRGL1, ASTN2, ATOX1, ATP1A1, ATP1A2, ATP1A3, ATP1B1, ATP1B2, ATP1B3, ATP2A2, ATP2B1, ATP2B2, ATP2B4, ATP5F1A, ATP5F1B, ATP5F1C, ATP5F1D, ATP5F1E, ATP5IF1, ATP5MC1, ATP5ME, ATP5MF-PTCD1, ATP5MG, ATP5MK, ATP5PB, ATP5PD, ATP5PF, ATP5PO, ATP6V0A1, ATP6V0D1, ATP6V1A, ATP6V1B2, ATP6V1C1, ATP6V1D, ATP6V1E1, ATP6V1E2, ATP6V1F, ATP6V1G2, ATP6V1H, ATXN2L, AUH, BAG3, BAIAP2, BASP1, BCAM, BCAN, BCAP31, BCAS1, BCL2L13, BCLAF1, BDH2, BID, BIN1, BLVRB, BNIP3L, BRK1, BSDC1, BSG, BSN, BTBD8, BTF3, C11orf58, C1QBP, C3, CA1, CA2, CA8, CACNA2D1, CACNB3, CACYBP, CADM1, CADM2, CADM3, CADM4, CADPS, CALB1, CALB2, CALD1, CALM2, CALR, CAMK2B, CAMK2D, CAMK4, CAMLG, CAMSAP3, CANX, CAP1, CAPG, CAPNS1, CAPRIN1, CAPS, CAPZA1, CAPZA2, CAPZB, CARMIL1, CARMIL2, CASKIN1, CAST, CAT, CBLN1, CBLN3, CBR1, CBX1, CC2D1A, CCAR2, CCDC102B, CCDC32, CCS, CCT2, CCT3, CCT4, CCT6A, CCT7, CCT8, CD47, CD99, CDC37, CDC42, CDC42EP4, CDC50A, CDH2, CDKN1B, CDS2, CDV3, CDYL2, CECR2, CELSR3, CEND1, CETN2, CFL1, CFL2, CHCHD3, CHCHD6, CHGB, CHL1, CHMP1B, CHMP2A, CHMP4B, CHMP5, CHTOP, CIAPIN1, CIRBP, CISD1, CKAP4, CKB, CKMT1A, CLASP1, CLASP2, CLIP1, CLIP2, CLTA, CLTB, CLTC, CLU, CMPK1, CMTM4, CNDP2, CNN3, CNP, CNPY2, CNRIP1, CNTN1, CNTNAP1, CNTNAP2, COA3, COA6, COL4A1, COPS4, COPS5, COPS7A, COPS8, COQ9, CORO1B, CORO7-PAM16, COTL1, COX4I1, COX5A, COX5B, COX6A1, COX6B1, COX6C, COX7A2, COX7A2L, COX7C, COXFA4, CPE, CPLX1, CPLX2, CPSF6, CRAT, CREB1, CRIP2, CRK, CRKL, CRMP1, CRNKL1, CRTC1, CRYAB, CRYM, CS, CSRP1, CST3, CSTB, CSTF2, CSTF2T, CTBP1, CTNNB1, CTNNBIP1, CTNND2, CTTN, CUL4B, CUTA, CUX2, CYB5A, CYB5B, CYB5R3, CYC1, CYCS, CYRIA, CYRIB, DAG1, DAZAP1, DBI, DBN1, DBNL, DCPS, DCTN1, DCTN2, DCXR, DDAH1, DDAH2, DDB1, DDI2, DDRGK1, DDT, DDX1, DDX17, DDX39B, DDX6, DECR1, DEK, DFFA, DIABLO, DIP2B, DIRAS2, DLAT, DLD, DLG1, DLG2, DLG4, DLST, DMTN, DNAJA1, DNAJC6, DNAJC8, DNM1, DNM1L, DNM3, DPP6, DPYSL2, DPYSL3, DPYSL4, DPYSL5, DR1, DST, DSTN, DTD1, DTNA, DUSP3, DUT, DYNC1I1, DYNC1I2, DYNC1LI1, DYNC1LI2, DYNLL2, DYNLRB1, ECH1, ECHS1, EDF1, EEA1, EEF1A1, EEF1A2, EEF1B2, EEF1G, EEF2, EFHD2, EHD1, EIF1AY, EIF2S1, EIF3H, EIF4A2, EIF4B, EIF4G1, EIF4H, EIF5A2, EML5, ENAH, ENDOD1, ENO1, ENO2, ENO3, ENOPH1, ENSA, EPB41, EPB41L1, EPB41L2, EPB41L3, EPHB1, EPHX1, EPN1, EPS15L1, EPS8L2, ERC1, ERH, ERMN, ERO1A, ERP29, ESD, ESYT1, ETFA, ETFB, EWSR1, EZR, FABP3, FABP5, FABP7, FAHD1, FAIM2, FAM107B, FAM171A2, FAM241B, FARSA, FAT2, FBXO2, FDPS, FGA, FGB, FGG, FH, FKBP1A, FKBP2, FKBP3, FKBP4, FLNA, FLNB, FLOT2, FLYWCH2, FMN2, FRRS1L, FSCN1, FSD1, FSIP2, FTH1, FUBP1, FUBP3, FUNDC2, FUS, FXYD1, FXYD6, G3BP2, GAA, GABRA5, GANAB, GAP43, GAPDH, GAS7, GCLC, GCSH, GDI1, GDI2, GFAP, GIT1, GJA1, GLCCI1, GLI3, GLIPR2, GLO1, GLOD4, GLRX, GLS, GLUD1, GLUL, GMFB, GMPS, GNA12, GNAI1, GNAI2, GNAO1, GNAQ, GNAS, GNB1, GNB2, GNG10, GNG12, GNG13, GNG3, GNG7, GOT1, GOT2, GPC2, GPD2, GPHN, GPI, GPM6A, GPM6B, GPR158, GPRC5B, GPRIN1, GPRIN3, GPX4, GRB2, GRHPR, GRM4, GSK3A, GSN, GSR, GSTO1, GSTP1, GYG1, H1-0, H1-10, H1-4, H2AC21, H2AX, H2AZ1, H2BC17, H2BC5, H3-3A, H3C4, H4C1, HABP4, HADH, HADHA, HADHB, HAGH, HAPLN1, HAPLN2, HBA2, HBB, HBD, HBG1, HCFC1, HDGF, HDGFL2, HDGFL3, HDHD2, HEBP1, HEBP2, HEPACAM, HERC1, HIBADH, HINT1, HINT2, HIP1R, HK1, HLA-A, HLA-B, HMGA1, HMGB1, HMGB2, HMGN1, HMGN2, HMGN4, HMOX2, HNMT, HNRNPA1, HNRNPA2B1, HNRNPAB, HNRNPC, HNRNPD, HNRNPK, HNRNPR, HNRNPU, HOMER3, HP, HPCAL1, HPCAL4, HPRT1, HRAS, HSD17B10, HSD17B4, HSD17B8, HSP90AA1, HSP90AB1, HSP90B1, HSPA1B, HSPA2, HSPA4, HSPA4L, HSPA5, HSPA8, HSPA9, HSPB1, HSPD1, HSPE1, HSPH1, HUWE1, HYPK, IBA57, IDH2, IDH3A, IGBP1, IGSF21, IGSF8, ILF2, ILF3, IMMT, IMPA1, INA, IQSEC3, ISOC2, IST1, ITFG1, ITGAV, ITPKA, ITSN1, JPT1, JUP, KAZN, KCNAB2, KCNIP4, KCTD12, KCTD8, KGD4, KHDRBS1, KHSRP, KIAA0513, KIF5A, KIF5B, KIF5C, KPNB1, KRT9, KTN1, L1CAM, LAMP1, LAMTOR1, LAMTOR5, LAP3, LASP1, LCP1, LDHA, LDHB, LETM1, LGALS1, LGALS3, LGALSL, LIMCH1, LIN7A, LIN7B, LIN7C, LMNA, LMNB1, LMNB2, LRFN5, LRPAP1, LRRC59, LRRFIP2, LSAMP, LSM14B, LSM3, LSM5, LSM6, LSM7, LSM8, LTA4H, LZTS3, M6PR, MACF1, MAG, MAGI1, MAOB, MAP1A, MAP1B, MAP1LC3A, MAP1LC3B2, MAP1S, MAP2, MAP4, MAP6, MAP6D1, MAP7D2, MAPK1, MAPRE1, MAPRE3, MAPT, MARCKS, MARCKSL1, MAT2A, MATR3, MBP, MCAM, MCCC2, MCM3, MCRIP1, MDH1, MDH2, ME3, MECP2, MED14, METAP2, METTL26, MFAP1, MFF, MIA3, MICOS10, MIF, MLEC, MOB1B, MOBP, MOG, MOGS, MPHOSPH8, MPST, MSN, MT-CO2, MT3, MTCH2, MTCL3, MTDH, MTPN, MTSS1, MTSS2, MXRA7, MYH10, MYH9, MYL12A, MYL6, MYO5A, NADK2, NANS, NAP1L1, NAP1L4, NAP1L5, NAPA, NAPB, NAPG, NCAM1, NCAM2, NCAN, NCDN, NCOA5, NDRG1, NDRG2, NDRG3, NDRG4, NDUFA12, NDUFA13, NDUFA2, NDUFA3, NDUFA6, NDUFA7, NDUFA8, NDUFA9, NDUFB10, NDUFB2, NDUFB3, NDUFB4, NDUFB6, NDUFB8, NDUFS1, NDUFS2, NDUFS3, NDUFS4, NDUFS5, NDUFS6, NDUFS7, NDUFS8, NDUFV1, NDUFV2, NDUFV3, NEB, NECAP1, NEDD8-MDP1, NEFH, NEFL, NEFM, NEGR1, NEO1, NFASC, NHERF1, NHERF2, NIPSNAP1, NIPSNAP2, NME2, NMT1, NNT, NOLC1, NOMO1, NONO, NOVA1, NPC1, NPEPPS, NPM1, NPTX1, NQO1, NRCAM, NRIP2, NRXN1, NRXN2, NRXN3, NSFL1C, NTM, NUCB1, NUCKS1, NUCLEOLIN, NUDC, NUDT21, NUDT3, NUDT5, NUMA1, OCIAD1, OGDH, OLA1, OMG, OPA1, OPALIN, OPCML, OSBP, OTUB1, OXCT1, OXR1, P4HB, PA2G4, PABPC1, PACS1, PACSIN1, PACSIN2, PAFAH1B2, PAFAH1B3, PAG1, PAICS, PAK1, PAK2, PALM, PALM2AKAP2, PARK7, PBXIP1, PCBD1, PCBP1, PCBP2, PCBP3, PCCB, PCDH1, PCLO, PCMT1, PCNP, PCP2, PCP4, PCP4L1, PCSK1N, PCYOX1L, PDAP1, PDCD5, PDHA1, PDHB, PDHX, PDIA3, PDIA4, PDLIM5, PDXK, PDZK1, PEA15, PEBP1, PEDS1-UBE2V1, PEF1, PEPD, PFAS, PFDN1, PFDN2, PFDN4, PFDN5, PFDN6, PFKM, PFN1, PFN2, PGAM1, PGAM2, PGAM5, PGD, PGK1, PGK2, PGLS, PGM1, PGRMC1, PHACTR2, PHB2, PHGDH, PHYHIP, PHYHIPL, PIN1, PIP4K2A, PIP4K2B, PITHD1, PITPNA, PKIA, PKLR, PKM, PLCD1, PLCXD3, PLD3, PLEC, PLEKHB1, PLIN3, PLP1, PLPBP, PLPP3, PLXNB1, PMP2, PNN, PNP, PNPO, PPA1, PPA2, PPIA, PPIB, PPID, PPIF, PPIL1, PPM1A, PPM1B, PPM1H, PPP1R11, PPP1R12A, PPP1R14A, PPP1R14B, PPP1R17, PPP1R1B, PPP1R2B, PPP1R7, PPP2CB, PPP2R1A, PPP3CA, PPP3R1, PPP5C, PPT1, PRAF2, PRCP, PRDX1, PRDX2, PRDX3, PRDX5, PRDX6, PRKAR1A, PRKAR2A, PRKCE, PRKCSH, PRR36, PRRC2A, PRRT1, PRXL2A, PSAT1, PSD3, PSIP1, PSMA1, PSMA2, PSMA3, PSMA5, PSMA6, PSMA7, PSMB1, PSMB4, PSMB6, PSMB7, PSMD2, PSMD7, PSMD9, PSME1, PTBP1, PTBP2, PTGDS, PTK2B, PTMA, PTMS, PTPN11, PTPRZ1, PURA, PURB, PVALB, PYGB, PYM1, QDPR, QKI, RAB10, RAB11A, RAB14, RAB18, RAB1A, RAB1B, RAB21, RAB2A, RAB2B, RAB35, RAB3A, RAB3B, RAB3C, RAB4A, RAB5A, RAB5B, RAB5C, RAB6A, RAB6B, RAB7A, RABGAP1L, RAC1, RAD23B, RALA, RAN, RANBP1, RANBP3, RAP1GAP2, RBM12, RBM26, RBM3, RBM8A, RBMX, RBP1, RDX, REEP2, REEP5, RETREG2, RFTN2, RHOB, RIDA, RIMS1, RLF, RO60, RPA2, RPH3A, RPL29, RPL5, RPLP2, RPS12, RPS19, RPS20, RPS21, RPS25, RPS28, RPS5, RPSA, RRBP1, RTCB, RTN1, RTN3, RTN4, RTRAF, S100A13, S100A16, S100A4, S100A6, S100B, SAFB, SARS2, SCAMP1, SCAMP2, SCAMP3, SCAMP4, SCAMP5, SCARB2, SCCPDH, SCG2, SCN1B, SCN2B, SCRN1, SDHA, SDHB, SEC22B, SEC61B, SELENBP1, SELENOT, SEPHS1, SEPTIN4, SEPTIN5, SEPTIN6, SEPTIN9, SERBP1, SERPINA1, SET, SF3A1, SF3A2, SF3B1, SF3B2, SF3B3, SFPQ, SFXN1, SFXN3, SGIP1, SGTA, SGTB, SH3BGRL, SH3BGRL2, SH3BGRL3, SH3GL1, SH3GL2, SH3GLB1, SH3GLB2, SHANK1, SHANK2, SHF, SHMT2, SHTN1, SIRPA, SIRT2, SKP1, SLC12A2, SLC12A4, SLC12A5, SLC1A3, SLC1A4, SLC1A6, SLC20A2, SLC25A3, SLC25A5, SLC25A6, SLC2A1, SLC2A3, SLC3A2, SLC44A2, SLC4A4, SLC6A1, SLC7A5, SLC8A2, SMARCC2, SMARCE1, SMIM13, SMIM20, SMS, SNAP25, SNAP91, SNCA, SNCB, SNCG, SND1, SNRNP70, SNRPA, SNRPB, SNRPB2, SNRPC, SNRPD2, SNRPD3, SNRPE, SNTA1, SNX12, SOD1, SOD2, SORBS1, SOS2, SPARCL1, SPEN, SPOCK1, SPTA1, SPTAN1, SPTB, SPTBN1, SPTBN2, SRCIN1, SREBF2, SRGAP2, SRI, SRP14, SRP9, SRPRB, SRSF2, SRSF3, SRSF4, SRSF7, SSB, SSBP1, ST13, STAM, STIP1, STMN1, STMN2, STRAP, STUM, STX12, STX1A, STX1B, STX4, STX7, STXBP1, SUB1, SUCLA2, SUCLG1, SUMO1, SUMO2, SV2A, SV2B, SVBP, SVIP, SYN1, SYN2, SYN3, SYNCRIP, SYNGR1, SYNGR3, SYNJ1, SYNJ2BP-COX16, SYNPR, SYP, SYT1, SYT2, SYT5, TAF10, TAGLN, TAGLN2, TAGLN3, TALDO1, TBC1D10B, TBC1D24, TBC1D8B, TBCA, TBCB, TCEAL2, TCEAL3, TCEAL4, TCEAL5, TCEAL6, TCOF1, TCP1, TF, TFAM, TGOLN2, THRAP3, TIMCC, TIMM10B, TIMM13, TIMM8A, TIMM9, TJP1, TJP2, TKFC, TKT, TLN1, TLN2, TMA7, TMED10, TMED4, TMED7-TICAM2, TMED9, TMEM109, TMEM163, TMOD2, TMPO, TMSB4X, TNR, TOLLIP, TOM1, TOM1L2, TOMM22, TOMM70, TOR1AIP1, TP53BP1, TP53I11, TPD52, TPD52L2, TPI1, TPM1, TPM3, TPM4, TPP1, TPPP, TPPP3, TPR, TPT1, TRAP1, TRAPPC3, TRIM2, TRIO, TRIR, TSC22D1, TST, TSTD1, TTC1, TTYH1, TUBA1A, TUBA4A, TUBB, TUBB2A, TUBB3, TUBB4A, TUBB4B, TXN, TXN2, TXNDC5, TXNL1, TXNRD2, UBA1, UBAP2L, UBE2I, UBE2M, UBE2N, UBE2O, UBE2V2, UBQLN4, UBR5, UCHL1, UFC1, UHMK1, UQCC2, UQCRB, UQCRC1, UQCRC2, UQCRH, UQCRHL, UQCRQ, USP14, VAMP2, VAMP4, VAPA, VAPB, VAT1, VAT1L, VCAN, VCL, VCP, VDAC1, VDAC2, VDAC3, VIM, VPS45, VSNL1, VTA1, WARS1, WASF1, WASF3, WASL, WBP11, WDR1, WFS1, WIPF2, WNK1, XPNPEP3, XRCC5, XRCC6, YARS1, YBX1, YLPM1, YTHDF3, YWHAB, YWHAE, YWHAG, YWHAH, YWHAQ, YWHAZ, ZDHHC5, ZFAND5, ZHX3, ZNF207, ZYX
